Paper: PMC8967291
Source: Rummagene, which extracts columns of genes from supplementary tables. Genes are given as human symbols even where the study used another organism, and not in the table's order.

Column: Data_Sheet_1.xls-SI_Fig_S4A-Unnamed_1
Caption: a written informed consent. The general clinical characteristics of the patients are given in **Supplementary Table S1**  Click here for additional data file
Genes (47): ACAA2, ACADS, ACO2, AK3, ALDH2, ATP5F1A, ATP5F1B, ATP5MK, BUB3, C1QBP, CS, CYC1, DNAJC19, ETFA, GLS, GLUD1, GOT2, GRPEL1, HSPA9, HSPE1, IDH2, IDH3A, IDH3B, IDH3G, MDH2, MRPL12, NDUFS2, NDUFV1, NDUFV2, NNT, OGDH, PDHA1, PRDX5, SDHB, SDHD, SHMT2, SLC25A11, SLC25A12, SLC25A24, SLC25A3, SOD2, STOML2, SUCLA2, TIMM13, TIMM9, TRAP1, TUFM

Column: Data_Sheet_1.xls-SI_Fig_S4B-Unnamed_1
Caption: a written informed consent. The general clinical characteristics of the patients are given in **Supplementary Table S1**  Click here for additional data file
Genes (47): ABCE1, ACTN1, ACTN4, ANXA2, CA3, CDK1, CLTC, CRK, CSNK2A1, CTNNB1, CTNND1, DNM2, ENO3, FERMT2, FLNA, GLRX3, GRB2, HNRNPK, HRAS, HSP90AA1, HSPA8, HSPA9, IQGAP1, JUP, KRAS, LRRC59, MAP2K1, MAPK1, MAPK3, NMT1, NRAS, PABPC4, PAK2, PCBP2, PDCD6IP, PPP2CB, PTPN11, RPS12, RPS27, STAT3, TLN1, TMSB10, TUBB, VCL, VDAC3, YWHAB, YWHAE
